Paper: PMC5711798
Gene lists read by software from the paper's tables and supplementary files (Rummagene). Names were converted to human gene symbols, whatever the organism studied; row order is not kept.

Column: 41598_2017_Article_16727.nxml--Gene_Product
Caption: plates and 3.5-cm film-bottom dishes (Matsunami Glass). The stained cells were viewed with an IX7**1**  Antibody list. The antibodies are used for immunohistochemistryBRN3BATOH7ISLET1SNCGTUJ1TAUNFLGAP43
Genes (7): ATOH7, GAP43, ISL1, MAPT, NEFL, POU4F2, SNCG
